Paper: PMC5582543
Source: Rummagene, which extracts columns of genes from supplementary tables. Genes are given as human symbols even where the study used another organism, and not in the table's order.

Column: v1.xml-Table_A2-Unnamed_0
Genes (28): AIRE ANKRD40 C19orf38 CYP4Z1 DNAAF5 ELMO1 EXOSC2 FBXL18 GORAB HS3ST3B1 IL27RA MMP27 MOB3C NCAM1 NDUFA13 NEUROG1 NOM1 OR8A1 PLAA PYCR2 RAMP2 RPA3 SLC16A4 SLC25A36 TLCD2 ZNF3 ZNF611 ZRANB2

Column: v1.xml-Table_2-Unnamed_0
Genes (33): AIRE ANKHD1-EIF4EBP3 ANKRD40 ARSB C19orf38 DFFA DNAAF5 ELMO1 EXOSC2 FAM194C FNDC3A HS3ST3B1 INO80 LCE1A MCM7 MKNK1 MOB3C NCAM1 NDUFA13 OGDH OR8A1 PAPOLB PIAS1 PITHD1 PYCR2 RPA3 SLC16A4 SREK1 SYT3 TLCD2 ZCCHC10 ZNF3 ZNF611
